Paper: PMC6328607 (part 3 of 15)
Gene lists read by software from the paper's tables and supplementary files (Rummagene). Names were converted to human gene symbols, whatever the organism studied; row order is not kept.

Column: 41467_2018_7987_MOESM5_ESM.xlsx-Gene-Sets-Unnamed_59
Caption: (Weighted), and Metric for ranking genes (t Test). Values represent the False Discovery Rate (-log**2**)  Supplementary Data 2
Genes (81): UBB, NAMPT, FLT4, SHCBP1, GJC2, CXCR1, CCL3L1, MAN1A2, ANLN, CHORDC1, DEPP1, HLA-DQA2, EIF4G3, MGLL, FAT4, ST6GAL1, ASPHD2, CEP128, RCAN2, DMD, IGF1, PIK3R1, SRM, HLA-DRB1, CCL2, GPR88, DKK3, TPTE, RASD1, TOP2A, GLIS3, AMIGO2, ISCA2, PAK1, IL17D, MINDY2, STEAP1, TP53, PHEX, CDSN, TMEM260, VEGFC, CD59, IL1RN, ITGB5, PRSS1, NDRG1, NPAS2, IL12B, HTR7, CELF2, DAPK1, LRP5, MCM2, MMP7, S100P, QKI, ALKAL1, ITGBL1, CHGA, ZIC1, EPHA2, TLE1, BIRC5, CDCA8, CSNK1G2, SMC2, SPARC, EFNB1, FAM107B, ZNF33A, ASB14, ARF6, GTF3A, ING5, ERCC1, DLGAP5, ESRRB, TNF, COL6A2, HSD17B2

Column: 41467_2018_7987_MOESM5_ESM.xlsx-Gene-Sets-Unnamed_60
Caption: (Weighted), and Metric for ranking genes (t Test). Values represent the False Discovery Rate (-log**2**)  Supplementary Data 2
Genes (82): BRCA1, HBB, SLC44A1, IL2, ANK3, RASSF6, P4HB, RNF128, CORO1A, CTDSP2, TSC22D3, ZEB2, FLVCR2, ZNF235, IL17RB, ARHGAP45, DAAM2, DNAJC3, PDGFB, EZH2, MCM3, PLAUR, DNA2, FIBIN, ASPM, ASF1B, SPON1, CHMP2A, STAT1, CKB, RIGI, TCF4, CDH2, IGFBP3, INHBA, MMP9, PPM1H, SLC7A5, SBSPON, TMEFF1, PINK1, DNM1, F3, NKX3-1, MEF2C, EGR1, ELK4, TET2, SNRPB, CCL4, DNAJC28, FGFR1OP2, ZC2HC1C, PAK2, PPP1R10, CCN4, PIM2, FBLN5, GOLGA7B, DUSP10, CXCR2, LRP6, TNFRSF19, AMOTL2, TP63, ARG2, MYH11, CCL7, JAG1, SLIT2, ZNF101, SEMA3A, ITGA4, YAP1, TRIP13, COMMD4, MMP1, EMB, PTPN21, TPX2, PLCG2, PIERCE2

Column: 41467_2018_7987_MOESM5_ESM.xlsx-Gene-Sets-Unnamed_61
Caption: (Weighted), and Metric for ranking genes (t Test). Values represent the False Discovery Rate (-log**2**)  Supplementary Data 2
Genes (77): EHD1, PLK2, JAK2, FNDC3B, CCND1, TRIO, ASTN2, FBXO32, IL2RA, COTL1, C11orf71, PMEPA1, CRABP2, MCM5, IRAK2, NUAK1, PI15, IFNGR1, ORM1, IGFBP5, CXCR3, IL1A, FANCA, KPNA2, ITM2A, DOK5, EVI2A, MYC, ANKRD29, EMB, STAC2, MT1B, ARHGAP22, CLINT1, IFIT1, ESRP2, IFI16, FARP1, YPEL2, KCNE4, ASPH, NOL3, GSDME, ECM1, EDNRA, NDRG2, DKK3, ITGA2, MCM4, BRCA2, CTSK, TRIP13, ZNF423, AFAP1L2, POU2AF1, MAP3K7, PLCL2, CCNA2, CLK1, KNSTRN, TNFRSF21, CDR2L, TNC, PLAT, SOD2, SRPX2, RNF144A, RPL27A, SNRPC, CCN5, ANGPTL4, COL12A1, PLXNB1, STMN1, EPHB3, FAM174B, CEBPD

Column: 41467_2018_7987_MOESM5_ESM.xlsx-Gene-Sets-Unnamed_62
Caption: (Weighted), and Metric for ranking genes (t Test). Values represent the False Discovery Rate (-log**2**)  Supplementary Data 2
Genes (78): RGCC, ANKRD6, FARSB, EXOC5, FAP, SNX30, N4BP2L1, ANKRD55, TTK, ECM2, SNRNP35, ASPHD2, MCM5, SULF1, PBX1, JUN, CENPF, IGFL1, MAPK10, FMN2, SKA1, TNXB, TSC22D1, SPDEF, CNTNAP3, CLN6, IFIT2, CTSA, THY1, EHHADH, DKK1, CREBZF, ARHGAP29, CCNB1, BUB1, CTSO, MYCBP, RAB12, IL6, RAMP3, BPTF, DPPA4, TRIP12, SOX11, SMTN, ELK3, ITPR2, PDGFRL, FBLIM1, FBXO21, BCAT1, TGFB2, IL1B, ANKRD1, PXN, RUNX2, FGF9, RPS11, PLIN4, IFI30, DISC1, PTGS2, HES1, TNFAIP3, CRIP2, MT1F, GP5, EMILIN2, FSTL3, ATP6V1C2, ITGA5, FLT1, EFEMP1, MMP1, ATAD2, CDCA8, SNRPE, CCND2

Column: 41467_2018_7987_MOESM5_ESM.xlsx-Gene-Sets-Unnamed_63
Caption: (Weighted), and Metric for ranking genes (t Test). Values represent the False Discovery Rate (-log**2**)  Supplementary Data 2
Genes (78): JUNB, BPTF, RAC1, DOCK11, SPTSSA, TOP3B, MYCN, ELOVL5, CARNMT1, FBLN1, TMSB15A, UPP1, CXCR4, MT1G, COL14A1, SRM, ETV1, CDH3, ARHGAP8, PTGES, FZR1, EFEMP2, IL36G, TGM2, RAB11B, ASPM, MMP16, GEMIN5, CST3, ADGRG6, CSRP3, TWIST1, CCND1, CTSS, NDNF, POSTN, OR10C1, DCLK1, TYMS, PECAM1, ARPC2, PRC1, ATG7, CALHM6, UBR4, FHL2, NREP, FANCF, CCR1, ITPRIP, RAB19, AGAP1, RPS19, FZD1, CHPT1, BUB1B, EMILIN2, CLCA1, CREM, DUSP6, CLTA, IGFL2, EPHA2, AOC3, CNTNAP3B, IL7, SUSD2, SMIM7, ANKRD11, IKZF1, KCNK2, MND1, THBS2, FEN1, MCM6, FGL2, MAPK8, PHYH

Column: 41467_2018_7987_MOESM5_ESM.xlsx-Gene-Sets-Unnamed_64
Caption: (Weighted), and Metric for ranking genes (t Test). Values represent the False Discovery Rate (-log**2**)  Supplementary Data 2
Genes (77): PRKCA, RHOA, H2AC15, FHL1, PLPP1, THBS1, ELN, PTGS2, CTSZ, GPR183, FGF9, GOLGA2, SZRD1, MTSS1, TGM1, CXCR5, LLGL2, MT1H, ASTN2, CNTRL, SPIN2A, CXXC5, IL33R, CCN2, BPTF, KANK1, GADD45B, IL10RA, CSTF3, ARHGEF10, THY1, ATP13A3, UBE2C, COBLL1, FGL2, MCM7, SPON2, EDNRA, RRAD, ITGB6, F2R, SERPINB9, NANOG, KCTD11, FGF1, EREG, NPC2, DDIAS, FAS, GSTM2, GSE1, DOCK2, IL7R, MAPK9, EIF4E3, SPATA31C2, VIM, CNN3, FST, ZNF804A, TOP2A, MOXD1, CCR2, USP22, SECISBP2, NCAPH, CIRBP, ENPP1, TP53INP1, YPEL1, JARID2, RASGRP3, PPARGC1A, CCNF, FAM107B, APBB1IP, CDH11

Column: 41467_2018_7987_MOESM5_ESM.xlsx-Gene-Sets-Unnamed_65
Caption: (Weighted), and Metric for ranking genes (t Test). Values represent the False Discovery Rate (-log**2**)  Supplementary Data 2
Genes (76): SACK1A, KITLG, IL18, TRIB3, CCNG1, IL32, FST, PRKAR2B, GRB10, F3, BPTF, MDM2, CTSC, SCML1, FAM131B, CCN2, TMEM130, CNPY2, OSR2, SLC25A27, ZWINT, CPM, CHFR, PTPN21, NEXN, DOCK4, MMP7, GPC4, GNAI1, FHL2, CXCL8, SLC25A21, ADGRF1, IL17RB, C1orf52, MYO1D, IL21R, RTN4, DBNDD2, ZNF93, CXCR6, EFEMP1, SNAPC4, SGMS2, TK1, GAS2L3, VLDLR, FGFR3, CITED4, RASSF6, FUNDC2, PALLD, IER2, CCR5, ATP1B1, PTX3, ZNF282, CEMIP, EPOR, CUL4B, ASXL1, EYA1, ITIH2, APBB1IP, ANKRD2, TPX2, ARHGEF3, RGS4, CTSK, PARPBP, TIPIN, OLFM1, RHOB, NEUROD1, TWIST1, JMJD6

Column: 41467_2018_7987_MOESM5_ESM.xlsx-Gene-Sets-Unnamed_66
Caption: (Weighted), and Metric for ranking genes (t Test). Values represent the False Discovery Rate (-log**2**)  Supplementary Data 2
Genes (71): LAMC2, CCN4, FAT4, NEMF, CCT3, STAC2, FAM149A, GJB2, FBXL14, TMEM236, TRIP13, NEUROG1, CXCR6, SPP1, LGMN, ESM1, ATAD2, MT1M, FARP1, RAB4A, CCR6, CDK12, HK3, BPTF, GPNMB, FGFBP1, ARL14, CIT, HLX, TNFRSF12A, KCNC4, TAC1, IL2RA, ORC1, IVL, CENPM, TEX30, FBXO9, ATP6V0A4, TNNT2, ACKR3, PCDH7, MYC, ACAN, IBA57, FAM171B, ANKRD28, DIPK1C, FAP, CLTC, CTH, INHBA, CTSS, GADD45B, MMP2, APLN, CA12, EDNRA, RHOG, MYSM1, CXCR3, CCN5, IFI44, IL7R, SMURF2, COL1A1, RELA, TGFBI, FHL3, EGR1, JUNB

Column: 41467_2018_7987_MOESM5_ESM.xlsx-Gene-Sets-Unnamed_67
Caption: (Weighted), and Metric for ranking genes (t Test). Values represent the False Discovery Rate (-log**2**)  Supplementary Data 2
Genes (71): ASPN, ARL2BP, RHOQ, CCR8, BPTF, C2CD2, CPA6, OASL, CIZ1, LTC4S, NANOS1, IRF1, FN1, ATP8B1, LIFR, OR2W3, ZNF292, ATG7, COL1A2, WNT2, ITGB2, IL3RA, HMOX1, ETV2, SLF1, NFAT5, C1QB, RGS4, ELN, CRYM, SKA3, GREM2, APLN, CTPS1, JAK1, FBXL7, DAPK1, SPP1, NUSAP1, TPM2, SOCS2, ORC2, JAG1, STAT1, ALDH18A1, GADD45B, HK2, MT1X, FBXL20, SREK1, EEF1A2, CNOT4, CCT6A, MOXD1, TNS1, RBM10, LAMP2, FGF7, KRT8, KHK, FBLN1, DORIP1, KANK1, NOS2, STC2, THEMIS2, CYB5A, CXCL1, FGFR2, TTK, GFPT2

Column: 41467_2018_7987_MOESM5_ESM.xlsx-Gene-Sets-Unnamed_68
Caption: (Weighted), and Metric for ranking genes (t Test). Values represent the False Discovery Rate (-log**2**)  Supplementary Data 2
Genes (66): TJP3, TCF7, CXCR4, NFATC1, CENPI, PLPP4, CCN1, ORC3, CYP1B1, KLF6, TOP2A, FLT1, NRCAM, SEMA3F, EGLN3, C3AR1, IL6, FBXO3, ATP13A3, ITGBL1, MIS18A, NFAT5, SCAF11, CHPT1, CXCL2, PDK2, DEPDC1, BORA, CYP2A13, CXCL9, LCN2, FGF7, RPS6KA5, RGS5, COL3A1, ITPRID2, CCT7, KLHL29, HNMT, TYMS, C1orf74, TUBA4A, ENC1, ELMO1, AOX1, CKS2, ATP8B3, COPB2, CTBS, OR10H3, PEX26, FBN1, TUBB2A, GFPT1, ANKRD39, LAIR1, FABP5, CDK20, TRIOBP, ITGA5, ARL3, LIMS1, GGT5, NLGN2, GSTM5, MT3

Column: 41467_2018_7987_MOESM5_ESM.xlsx-Gene-Sets-Unnamed_69
Caption: (Weighted), and Metric for ranking genes (t Test). Values represent the False Discovery Rate (-log**2**)  Supplementary Data 2
Genes (69): CNN2, KLF7, RAD9B, ORC4, LGALS3BP, CD151, HS6ST2, KLK10, TERT, GTF2IRD2, ADGRG6, FSTL1, GFPT1, CUEDC1, TLR2, EPS8, CYTH3, FLT1, NIPBL, FOLH1, ATP1B1, SRSF6, COL4A5, CXCR1, UBE2C, GXYLT2, GFPT2, SAT1, ADAMTS4, DSG1, CXCL8, SMO, SLC1A6, ITPR1, ATRNL1, NFATC2, RAB6A, NUTM1, ELAVL2, SLC27A1, HPF1, FBXO40, PCOLCE, TSPAN3, CLEC7A, FGFR1, CD244, UMPS, CKAP2, HRH1, ANKRD40, ECI1, BMAL2, MIS18BP1, MYBL2, ABCA8, LAPTM5, PITX2, IRF7, CYBA, FST, STUM, LNX1, ENG, FEN1, CSNK2A1, GPER1, RHOB, ENTPD1

Column: 41467_2018_7987_MOESM5_ESM.xlsx-Gene-Sets-Unnamed_70
Caption: (Weighted), and Metric for ranking genes (t Test). Values represent the False Discovery Rate (-log**2**)  Supplementary Data 2
Genes (69): TPM2, CHST1, FZD10, PRRX2, ZWILCH, KRT10, LCP1, INHBA, LNX2, NOX4, FSTL3, GPNMB, CMTM4, COL4A5, SCD, ID1, NTRK2, TLR4, SMG1, JAG1, ORC5, DMAC2, ANLN, SLC4A4, FCGR1A, CYBB, SULF1, H2AC15, LIFR, PLA2R1, CIP2A, ALDH1L2, PLAUR, ARRDC1, CD44, NFATC3, PLXNA1, ZNF292, ELL2, IDI2, EVI2A, C1QTNF1, CEP128, MYC, HSPA1A, RRAD, DDAH1, CNOT3, KLHL30, CTSV, ERBB2, LCAT, ATXN1, CD247, CUL4B, COL5A1, LDB3, DAZAP1, UBE2S, FLT1, CSTF1, GTF2IRD2B, NUTM1, LYPLA1, FHL1, GLT8D2, ADTRP, FETUB, SPARC

Column: 41467_2018_7987_MOESM5_ESM.xlsx-Gene-Sets-Unnamed_71
Caption: (Weighted), and Metric for ranking genes (t Test). Values represent the False Discovery Rate (-log**2**)  Supplementary Data 2
Genes (66): CD93, PTGS2, CYP1A1, RUNX1, CYFIP1, FXYD5, CD24, HAPLN3, CD300A, CXCL2, CLMP, VDR, SEC24D, SORL1, NR4A2, FCGR2B, TUBA4A, TCF7L2, AURKA, COL6A1, NFATC4, LCP2, ENPP1, CXADR, NES, COL8A1, HSPA6, DDX42, FIBIN, PARP6, IL11, ANP32B, GATM, NOP56, POU5F1, KLF7, GXYLT1, MRC2, GIPR, ATP6V0A4, KRT16, MAGI1, LMO7, FGFR3, C1R, KNSTRN, ORC6, OAZ1, F2R, IRAK1, RSPO2, TP53RK, TNF, UQCC2, MICALL2, DBNDD2, DCUN1D5, LIMA1, TCIM, OR52A1, ZWINT, GPR153, BBS7, COQ10B, EVI2B, FLT1

Column: 41467_2018_7987_MOESM5_ESM.xlsx-Gene-Sets-Unnamed_72
Caption: (Weighted), and Metric for ranking genes (t Test). Values represent the False Discovery Rate (-log**2**)  Supplementary Data 2
Genes (63): THSD7A, THOC2, GADD45B, GOLGA8A, TICRR, SEMA3D, THBS1, MFAP4, CYS1, PTN, KRT17, NOVA1, ANP32E, ATP8B1, COL6A2, NKD1, FILIP1L, IRF2, GJA1, AQP1, NOP16, HEG1, SAA2, TEAD1, NOS1, ASNS, DDB2, GJC1, CXCR6, FCGR3A, LIMS2, DENND2D, C1RL, EXT1, CENPW, NT5E, F5, LHFPL2, FBLN2, TSPYL5, CD27, CDC20, SERPINE2, ARL4C, TUBB3, MELK, PI16, UFL1, PPARD, LCP2, SOX9, KLRK1, SELENOP, FZD1, ROBO4, CYP1B1, IL5, AURKB, LRATD1, FOXG1, PCNA, CYP4V2, MAP3K1

Column: 41467_2018_7987_MOESM5_ESM.xlsx-Gene-Sets-Unnamed_73
Caption: (Weighted), and Metric for ranking genes (t Test). Values represent the False Discovery Rate (-log**2**)  Supplementary Data 2
Genes (64): COL6A3, FMO1, ATP8B3, MGMT, OR2W3, F13A1, FZD2, PLK1, NKD2, CCDC32, ANXA1, ERAP2, ITGA6, CAVIN4, SERPINB2, THBS2, EHD3, C1S, HEPH, ZNF804A, PTPN3, AXL, ARHGAP22, MITF, GK, FXYD5, EPHA3, ATM, GOLGA8A, HSPD1, CCN1, LILRB4, CDC25C, ATF5, DPT, ELN, FCGR3B, SGK1, SKA1, P2RX7, DBR1, DNAJB1, SBNO2, TUBB6, CD40LG, LPAR4, COL15A1, OTULINL, TIMP1, TNFAIP3, DDX11, SULF1, LFNG, KSR1, FN1, FBN1, PYGL, DBP, EVA1A, KIAA1217, DUSP4, IRS1, SAPCD2, F2RL1

Column: 41467_2018_7987_MOESM5_ESM.xlsx-Gene-Sets-Unnamed_74
Caption: (Weighted), and Metric for ranking genes (t Test). Values represent the False Discovery Rate (-log**2**)  Supplementary Data 2
Genes (66): LBH, COPZ2, SLCO5A1, DCAF16, B3GALNT1, JAG1, BGN, CDC34, OPCML, COL4A5, ITGB2, MRPL37, LTB, CD53, F3, SMS, GADD45B, ARHGAP24, DDX39A, PDLIM2, NDRG2, TIMP1, SERPINB3, TOP1, LPP, DCBLD1, PDZD8, ATRNL1, MT1A, QPCT, FNDC1, NUAK2, VCAM1, FCER1G, C18orf54, C5orf24, NLK, LDB3, PRKDC, DNAJC13, LYZ, DAB2, FAM219A, ANXA2, GPCPD1, KPRP, NR4A3, PTGS1, GK2, RPS6KA5, STRA6, ATP1B1, CFAP61, HMCN1, FOLR3, LSP1, MPRIP, IRAG2, C1QA, TNS1, FHL2, IMP4, TRPC6, PDPN, GALNT18, DHX58

Column: 41467_2018_7987_MOESM5_ESM.xlsx-Gene-Sets-Unnamed_75
Caption: (Weighted), and Metric for ranking genes (t Test). Values represent the False Discovery Rate (-log**2**)  Supplementary Data 2
Genes (63): SIMC1, GLYAT, TRPV5, EDNRA, FHOD3, ARHGEF40, AP5S1, PLCB1, FLRT3, TRIM14, LGI4, TNFAIP3, CDC45, SLC1A6, SNAP25, TNC, LST1, C9orf40, B4GALT4, ITPR1, IP6K1, PTTG1, COQ9, FRK, TTC28, NR4A3, COL5A1, LRRC15, MADCAM1, FOXD1, CDH11, FCGR1A, RAB29, DEPDC1, MEST, CD55, NUP205, FPR3, MAPK10, ATXN1, MSN, SPON2, HTR2B, FIRRM, ATP1B3, GALNT10, PIBF1, SERPINB4, DDIT4, DHRS4, MAST4, KDM6B, RBM38, LIFR, IPO4, FOXF1, DCTN2, DNAL4, SMARCA4, CCNL1, SERINC5, GLIPR1, PAPPA

Column: 41467_2018_7987_MOESM5_ESM.xlsx-Gene-Sets-Unnamed_76
Caption: (Weighted), and Metric for ranking genes (t Test). Values represent the False Discovery Rate (-log**2**)  Supplementary Data 2
Genes (61): ATP6V0E2, LY86, RET, SLC25A28, HAPLN1, PLCB2, MSN, MICAL2, CD69, ANXA5, COL5A2, CDC6, KBTBD6, WNT2B, PTTG1, PMEPA1, FBN1, GBP2, IRF9, AURKA, SORD, SLC4A4, C2orf81, MAPK8, HTRA1, SIMC1, ACTR2, NOXRED1, GPR108, DEPTOR, F2RL1, CTNNA2, CORO1B, YTHDC1, DEPDC1B, PRR11, FCGR2A, RADIL, MCOLN3, FCN1, PDCD5, GNAL, BDH2, GALNT17, LCP2, ARHGEF40, FRZB, MGME1, PLAT, DDR1, JUN, TMEM268, PRKG1, FOXG1, B4GALT5, UBE2L6, GABBR1, DPP4, IRAK4, CLMB, MYO10

Column: 41467_2018_7987_MOESM5_ESM.xlsx-Gene-Sets-Unnamed_77
Caption: (Weighted), and Metric for ranking genes (t Test). Values represent the False Discovery Rate (-log**2**)  Supplementary Data 2
Genes (63): FCER2, PTTG2, MFAP2, PLCB3, RAMP3, TSPAN33, HLA-DMA, CEMIP, WIZ, ZNF236, DSCAM, CACNA1B, STK39, DHRS13, TPM1, MMP9, HAPLN2, RHOU, ARSG, COPS7B, PBXIP1, CYP1A1, KLRD1, GLIS2, GALP, MOB3A, IGF2, PDLIM4, CTSB, FSTL1, RBM6, ANXA6, FLNB, CPT1A, LILRA3, KLF12, MIS18A, IRF9, B4GALT6, SMAD1, GABRG2, AUTS2, DHFR, AURKB, IL18RAP, MPZL2, CDC7, MERTK, GNB4, NAV1, DUSP1, FOXM1, DDR2, ADAMTS18, JUNB, AIMP2, LYN, GOLGA4, CD274, CALU, FCGR2B, WNT8B, CENPN

Column: 41467_2018_7987_MOESM5_ESM.xlsx-Gene-Sets-Unnamed_78
Caption: (Weighted), and Metric for ranking genes (t Test). Values represent the False Discovery Rate (-log**2**)  Supplementary Data 2
Genes (60): GLUL, FZD8, KLK11, ISG15, CD47, DDX60, FLRT3, LIMK2, NDP, PLCB4, AP1S3, UGT8, ARSJ, CORO2B, NSDHL, LYZ, MT3, ZYX, CD96, PEG3, DUSP10, GPHN, MYH9, DHRS11, SYT5, HSPA12A, FMOD, HDAC10, LARP6, MCM10, RUNX2, IGFBP5, DDX11, CDCA4, RASA3, FCN3, AXL, GREM1, H2BC9, RCN2, DNM1, BACE1, PAPLN, GAL3ST4, SOD2, GLO1, PHLDA1, TARP, FCGR3A, DHRS3, AVPI1, VAV3, MGARP, MGST1, GABPB2, THSD7A, CSRP1, MMS22L, ZDHHC17, CAMK2N1

Column: 41467_2018_7987_MOESM5_ESM.xlsx-Gene-Sets-Unnamed_79
Caption: (Weighted), and Metric for ranking genes (t Test). Values represent the False Discovery Rate (-log**2**)  Supplementary Data 2
Genes (59): DNAJB1, DGKA, TENT2, NEXN, ANXA1, PHLDA2, DMXL1, EDN1, AXL, MAPK4, CSRP2, DUSP4, CDCA5, MERTK, RGS2, NFKB1, PORCN, CHIC1, CRIPTO, RB1, SALL4, IQCF3, KNL1, KRT18, CEACAM1, GPR88, GSDMB, ASB4, FDCSP, GAGE4, ABCB9, NUCKS1, PCDH18, DUSP14, MPEG1, HDAC9, ZC3H3, GPC6, B3GALNT1, EXO1, BAIAP2L1, RFTN2, SOD3, ACTN4, NEDD9, CENPW, GAS1, IGFBP7, TREM2, LBH, BICDL1, DHX9, FGL2, ADGRG1, AP4E1, LMNB1, GPNMB, FN1, COX7B

Column: 41467_2018_7987_MOESM5_ESM.xlsx-Gene-Sets-Unnamed_80
Caption: (Weighted), and Metric for ranking genes (t Test). Values represent the False Discovery Rate (-log**2**)  Supplementary Data 2
Genes (62): BMP3, CCN2, RGS20, GALE, ASPA, GPR176, SLAMF1, CYP1A1, FGR, PDGFC, NREP, CDCA7, C1R, SKP2, SFRP2, CRACD, B4GALT4, DPYS, PKMYT1, TNF, DNA2, CD274, GAS7, C8orf44-SGK3, FOS, CSTF2T, DGKZ, DNAJC13, FAM168A, LEMD3, COL3A1, MNDA, PPARD, PMEPA1, MYCN, UBE2C, HLX, MX1, GPR162, GSDMD, RFTN2, FJX1, MELTF, AP4S1, JKAMP, NGF, NFKBIA, NFIL3, DUSP3, GUCA1A, NTF3, CRABP2, FNTA, DIAPH3, BAK1, IL6, LAMP3, DMXL2, KPRP, PRRC2C, CBX5, MSI2

Column: 41467_2018_7987_MOESM5_ESM.xlsx-Gene-Sets-Unnamed_81
Caption: (Weighted), and Metric for ranking genes (t Test). Values represent the False Discovery Rate (-log**2**)  Supplementary Data 2
Genes (60): BANP, PPP2CA, MPP1, DNAH12, MMP2, MITF, GK, VAX2, TNFAIP2, GREM1, TMPRSS2, FOXQ1, TPM2, CTDSP2, OPRPN, RUNX3, SIX3, CCDC18, B4GALT5, DNM2, GUCA2B, NKX3-1, TBX15, NIPA2, CDC6, HPRT1, GPR183, SPAG5, ITGA1, PLXNB1, MYO6, MGLL, BCAN, SACS, PLAU, SPATS2L, NFKBIE, FLI1, GEM, TFDP1, HAS2, H2AC1, CDCA7L, DUSP4, NPR3, FKBP5, APIP, FSTL3, LTBP3, KHNYN, MAP3K2, COX4I2, VCAN, DKK1, RBM38, PRLH, CFLAR, LMCD1, SNX32, HLX

Column: 41467_2018_7987_MOESM5_ESM.xlsx-Gene-Sets-Unnamed_82
Caption: (Weighted), and Metric for ranking genes (t Test). Values represent the False Discovery Rate (-log**2**)  Supplementary Data 2
Genes (60): CSPG4, CA12, FZD1, NR2F2, SFRP1, NKX2-5, G0S2, NOTCH4, FHL1, MSN, CDCA8, MAP3K4, GPNMB, DNAJC3, FN1, CWC25, CTNND1, HAS2, TPD52, C5orf24, PAXX, TNFAIP3, RALA, AKR1C3, NPPB, BCAS4, MMP16, MYBL1, DPYSL2, PPFIA3, TMSB10, ITGA11, CHST12, HMCN1, DEFB129, DNMT3A, MME, HSD17B2, DUSP7, RAMP3, SCARA3, CDC20, B3GALNT1, GK2, HBE1, PPP2CB, MAP3K7, DKK3, PRR5, PLAUR, KIF22, SNAI1, BARD1, NCS1, CLTB, B4GALT6, GABRA4, GRP, ANGEL1, TGFB1

Column: 41467_2018_7987_MOESM5_ESM.xlsx-Gene-Sets-Unnamed_83
Caption: (Weighted), and Metric for ranking genes (t Test). Values represent the False Discovery Rate (-log**2**)  Supplementary Data 2
Genes (62): CDC25A, MAPK14, CDK1, DPF2, NAB1, GTSE1, TP53, S1PR3, CHSY1, HAVCR2, DUSP8, FOXQ1, SGK1, NRP1, SOX17, APOL2, TSC22D1, ITGAV, MT1X, CTSA, MYO1F, INPP4A, GZMK, MAS1, NEK6, MEST, FMNL1, GAS1, SLC7A11, MLIP, DUSP5, ADGRA2, OR6C3, BEND3, RAB2A, DLC1, METTL18, CLMB, TLE4, HSPB1, SPDL1, HMCN2, MEIS1, SLC5A3, TNFAIP6, SEL1L, NPAS4, FABP7, BCAP29, FZD2, CTBP1, BCL2L1, FOS, DPP4, NRG1, BACE1, HLA-DRA, PPP2R1A, PPAT, GNRHR, ADGRG6, CSPG4

Column: 41467_2018_7987_MOESM5_ESM.xlsx-Gene-Sets-Unnamed_84
Caption: (Weighted), and Metric for ranking genes (t Test). Values represent the False Discovery Rate (-log**2**)  Supplementary Data 2
Genes (59): ASB9, MAP3K7CL, BCO2, IFT80, GPX3, HEBP2, SGCB, DUT, DPY19L4, RNLS, NCOA2, BAALC, HTRA3, CDC25C, SMC3, CDK8, ITPR1, KLHL24, WEE1, GJB3, BAIAP2L1, DNAJC18, SLC14A1, CSRP3, PPP1R10, FOXC1, TNFRSF11B, NCF2, DUSP9, FNBP1, GEM, FRAT1, CX3CL1, GTSE1, NRP2, TXNIP, CD274, NAE1, LRP2, FZD7, PPP2R1B, HS3ST1, OAT, CCL20, MAPK3, NRIP1, TRIM14, CTSF, SSR1, CIC, SOX2, CUX1, HAVCR2, UAP1, CARNMT1, DUSP10, HTR1D, MYEOV, COL23A1

Column: 41467_2018_7987_MOESM5_ESM.xlsx-Gene-Sets-Unnamed_85
Caption: (Weighted), and Metric for ranking genes (t Test). Values represent the False Discovery Rate (-log**2**)  Supplementary Data 2
Genes (57): BDH1, UCN2, MEAK7, IQGAP3, GAS6, GREM1, CD46, GREM2, AREG, FPR3, GJB5, BCHE, MLXIP, NCOA7, IFI44, CXCL12, BAK1, UGDH, UBXN4, ECHDC2, DNAJC9, CISH, TMSB4X, POFUT4, MAOA, HK1, PALLD, TXNRD1, YWHAG, CCNA2, SOCS2, E2F2, CADM1, CNTFR, PRPS1, IFT81, SH2D1A, SOX9, SLC24A3, NCKAP1L, LIN7C, PURB, HCRTR1, HSD17B2, VXN, SLC14A1, GUCY1A1, PPP2R5A, NUAK1, PSD3, DUSP5, CDKN1A, EFEMP1, SERPINB9, JAG1, MAPK6, NFIB

Column: 41467_2018_7987_MOESM5_ESM.xlsx-Gene-Sets-Unnamed_86
Caption: (Weighted), and Metric for ranking genes (t Test). Values represent the False Discovery Rate (-log**2**)  Supplementary Data 2
Genes (63): NNMT, GMNN, ECT2, SH2D6, GUCY1A1, VOPP1, ZFP36, BANP, HLA-DRB1, TSKU, CLDND1, HK1, GK, DPYSL3, PPP1R3C, TRAM1, FTL, DAB2IP, ENPP4, PPP2R5B, NTF4, OR52A1, LAMC2, GRIP2, HSPB7, SGMS2, E2F3, MDM4, LURAP1L, IL24, NFIX, RANBP1, UNC13B, CDC45, BDKRB1, MTMR1, EFNB1, HGF, BCL10, TIPIN, ARF1, NUDT4, GATA3, SLC24A3, STK38, GEM, SP5, NPC2, CXXC5, TINAGL1, MTERF1, DUSP6, IL15, NOTCH1, PDCL3, MAPK8, HLA-DPB1, SRSF8, CCNB1, FZD1, JMY, CDR2, CD55

Column: 41467_2018_7987_MOESM5_ESM.xlsx-Gene-Sets-Unnamed_87
Caption: (Weighted), and Metric for ranking genes (t Test). Values represent the False Discovery Rate (-log**2**)  Supplementary Data 2
Genes (61): SSUH2, MFAP4, P2RY2, HEYL, RRM2, SPP1, NPL, NR3C1, VAPA, HSPA1A, TSPO, STRA6, PNMA5, PPP2R5C, IL1A, MROH1, GATA6, CCNB2, ARF4, BCL2L1, AOPEP, DYNC2H1, GLCCI1, EHD1, LAMB1, CYB5A, BDKRB2, NPR3, FUCA1, CDT1, HLA-DQA1, BARD1, CDC45, IL25, GJA1, CTF1, MAX, GCH1, PITPNA, SOX17, MYBL1, CLEC2B, HCLS1, COL8A2, IFI44, NPTX1, OPTN, TMEM151A, IQCF3, PVR, DCTN1, EIF4E2, DR1, HS6ST2, F13A1, GAS6, CKAP2L, NCAM1, IFNA21, SELENOT, CXXC4

Column: 41467_2018_7987_MOESM5_ESM.xlsx-Gene-Sets-Unnamed_88
Caption: (Weighted), and Metric for ranking genes (t Test). Values represent the False Discovery Rate (-log**2**)  Supplementary Data 2
Genes (60): SDC4, DTL, LBH, MYC, FYB1, CHRM4, HABP4, BMP1, BGN, ELF1, NDC80, PPP2R5D, TCF4, HLA-DRB4, MX1, COMP, PKP2, TMEM245, FBN1, GCSAM, NTF3, NCAM1, ASAP3, ENOX1, STARD4, BDNF, FANCB, KLHDC8A, GLI2, SPATS2L, OSBPL3, ELL2, CPEB3, ATXN3, MLLT1, NRARP, CDC6, MMEL1, IL6ST, GLTP, DYNC2LI1, PDGFB, SOCS2, GKAP1, PARD6B, CENPA, IGDCC4, TENM4, HSPA1A, CLIC3, ARF6, MKNK1, IL1RAP, STAT5B, TMEM176A, SFRP2, CCND1, CNN2, BCAP29, CYP1B1

Column: 41467_2018_7987_MOESM5_ESM.xlsx-Gene-Sets-Unnamed_89
Caption: (Weighted), and Metric for ranking genes (t Test). Values represent the False Discovery Rate (-log**2**)  Supplementary Data 2
Genes (59): MYH11, THAP3, GAB3, PLOD2, MMP12, IGFBP4, PLAUR, EEF1A1, BLNK, ARG2, UNC13A, CYP4V2, IL6, IBSP, PCSK1, VCAN, GOLM1, CLSPN, FOXO4, NRP1, EMP3, GTPBP2, B3GAT1, BEST2, EMP1, CA8, BDP1, DDIT4, STXBP3, MGP, GLRB, DTYMK, FBN1, SERPINB2, TCF7, IL10RA, LIMCH1, SPRR3, PLS1, H2AC1, SLC20A1, HTATIP2, PDZD2, FBRS, CENPV, TBX3, EYA4, ADRA2A, SEMA3E, PRAC1, PIK3CG, CDC7, PCDH1, METRN, GCNT1, CCNE2, IL6ST, RHOJ, PPP2R5E

Column: 41467_2018_7987_MOESM5_ESM.xlsx-Gene-Sets-Unnamed_90
Caption: (Weighted), and Metric for ranking genes (t Test). Values represent the False Discovery Rate (-log**2**)  Supplementary Data 2
Genes (60): IGFBP5, GPNMB, OLFM4, CCNF, HMGA2, LMCD1, FGFBP1, CDCA2, PLEKHA4, COL19A1, DENND1A, IL36A, IRF7, B3GAT1, IFI30, EPHA4, CADM3, MT1X, PRR5, PPP3CA, BET1L, PON2, INPP4B, CFL2, GIMAP4, MMP11, BICC1, FBXO36, CLTC, ARID5B, GAS6, THBD, ARHGAP11A, DERPC, INHBA, CYP4F8, PMAIP1, NEK10, C3AR1, PLCG2, TIAM1, GJA5, CENPK, GNAL, TNNT2, BCHE, MAP3K20, ERBB4, IL33R, GDNF, PCDH18, ZFHX4, SPP1, CXCL2, BNIP3, EEF2K, FCGBP, E2F7, SUCO, CYP51A1

Column: 41467_2018_7987_MOESM5_ESM.xlsx-Gene-Sets-Unnamed_91
Caption: (Weighted), and Metric for ranking genes (t Test). Values represent the False Discovery Rate (-log**2**)  Supplementary Data 2
Genes (61): IRX1, IL6, PAEP, ADAM12, CALD1, CDCA5, BTG1, INPP5F, PPP3CB, GNAI1, PPP1R12A, EHD2, HPSE2, RAB23, LMOD1, EGR1, BICC1, ERN1, SPRY2, IGFBP7, NCF2, THBS2, MYD88, DAP, MICAL2, ARHGAP19, BICD1, CHAF1B, EPHB6, GNAS, HSPB7, MTX1, DGCR2, CD58, POLE, BHLHE22, NCOR2, TMEM35B, GLIPR1, PLPP1, TMEM106B, H1-4, CTXN1, INHBA, MBOAT2, IFIT2, PLEK, PCDH20, HOXB2, HM13, PLPP3, GREM1, PLOD2, TNFRSF19, MET, METTL18, TRNP1, FCGR2A, RAB6A, BCL10, NOCT

Column: 41467_2018_7987_MOESM5_ESM.xlsx-Gene-Sets-Unnamed_92
Caption: (Weighted), and Metric for ranking genes (t Test). Values represent the False Discovery Rate (-log**2**)  Supplementary Data 2
Genes (59): BCL2L1, CYTIP, ITGA11, TMEM86A, ESR1, KIF17, FLVCR2, PAPPA, FOXM1, ARHGAP29, PTPRO, HK2, LGALS3BP, MYCL, IRF8, DGCR8, BCAM, CASP10, TOP1, GUCY1B1, CTSA, LTBP2, CNPY2, NUDT18, INPP4B, PRKACB, CDCA8, HSD17B2, INO80C, CXCL8, BIN1, GLRX, MYH10, NDST1, DCAF8, PRDX2, NFE2L2, EHD4, HSPA1L, LYPLA1, PDE4B, PPP1R15A, GSN, FGL2, ERF, PPP3CC, TCP11L2, CTDSPL, ETAA1, RNLS, TNFSF9, IL1R1, C1QB, GPR27, BTG1, COL19A1, TAGLN, CDH19, CHD1

Column: 41467_2018_7987_MOESM5_ESM.xlsx-Gene-Sets-Unnamed_93
Caption: (Weighted), and Metric for ranking genes (t Test). Values represent the False Discovery Rate (-log**2**)  Supplementary Data 2
Genes (62): PRMT2, GNPTAB, GGH, FHL3, NFIL3, DCN, PREPL, PPP3R1, PRPS2, TMEM125, CATSPERB, ESYT1, PTPRC, PCDHB14, PTPN2, GREM2, KISS1R, GUCY1A1, CERS3, DGKQ, TCOF1, PFKFB4, ARHGEF10, COL6A2, VDR, TMEM97, TWIST1, ETV5, ANKRD1, CCL2, EMP2, CDH20, INHBA, ITGA1, DUSP1, FZD4, CPA3, BIRC5, ACKR3, ACACB, HMGN3, TSPAN17, CHEK1, H2AC16, BDNF, BLCAP, GZMB, CDC20, TPM4, MYH2, ETNK1, ING1, ITGB7, HTR2C, INPP4B, ENPP2, C1QTNF6, NEDD9, PDGFA, CDK2, MYOG, TPR

Column: 41467_2018_7987_MOESM5_ESM.xlsx-Gene-Sets-Unnamed_94
Caption: (Weighted), and Metric for ranking genes (t Test). Values represent the False Discovery Rate (-log**2**)  Supplementary Data 2
Genes (59): YIPF2, FRZB, CACNA2D1, MTERF1, FAM107B, FADS2, RAPGEF5, RASSF2, INSIG1, BLNK, ARHGEF5, HNRNPH1, KLRG2, RGS2, CHCHD1, ZNF668, NFKB1, ING4, PRSS12, ITGB1, CBS, IGLL5, DCTN2, CFD, MAP3K6, HACE1, ALPK2, ARL4C, ISLR, PDGFB, ITGBL1, CDH20, BLM, VCAN, TGFA, H2AC16, BLVRB, MYLK, FLNA, PRKAB2, EPHA2, HECTD2, BDP1, CHRNB1, CDKN3, APLN, LRP1, PDE4B, CDC25A, CR2, EVI2A, ID1, PRSS22, TMEM54, TRPM8, SPC25, TSPAN6, GPNMB, PPP3R2

Column: 41467_2018_7987_MOESM5_ESM.xlsx-Gene-Sets-Unnamed_95
Caption: (Weighted), and Metric for ranking genes (t Test). Values represent the False Discovery Rate (-log**2**)  Supplementary Data 2
Genes (58): EVL, HEY2, HOXC6, KIF26B, SPON1, CACNA2D1, BLMH, HPCAL1, ARL1, GPSM3, INSIG2, JUNB, TACC3, IL33R, FAM110C, CREM, HSPA4, RIPK2, PCDHGA12, BLVRA, HS3ST6, MYO16, STBD1, ACTA1, RASSF4, CBX4, BMP3, VEGFA, TTC3, NPTX1, CAVIN4, RSAD2, SPC25, PELI2, CENPA, TMEM231, NPAS1, BET1L, PRICKLE1, HECA, PDE5A, TUSC1, DDIT3, CINP, ESPL1, IL13, NFKB2, TGFB2, MCOLN2, LSAMP, ITGB5, COL15A1, ITGAV, FUT4, PDE7B, CDC25C, PRKAG2, CNOT9

Column: 41467_2018_7987_MOESM5_ESM.xlsx-Gene-Sets-Unnamed_96
Caption: (Weighted), and Metric for ranking genes (t Test). Values represent the False Discovery Rate (-log**2**)  Supplementary Data 2
Genes (57): FYB1, RFLNB, TRIB2, EIF4E3, CENPH, BMP2, LUM, FAM13A, DECR1, RNASE6, CXCL14, HPSE, PLAAT1, BPGM, NCAPD2, RND1, CALCRL, KLHDC8A, SCNN1A, PTGR2, SNAP47, CCDC102B, PRICKLE2, PDZK1IP1, CENPE, MRPL37, PIK3C2B, UTP4, ITGA1, TACC3, NFKBIB, FCMR, BIN1, PTGER4, HNRNPA0, SLAMF9, ITGB6, KCNC2, SLC40A1, ITGB5, ARL2BP, PCDHGA12, VEGFC, UGCG, PCMT1, NR2F2, HELLS, TWIST2, CADM3, IL13RA2, CRYM, IGFBP3, CDC42EP3, ID3, LRRN4CL, ITGA11, GPX1

Column: 41467_2018_7987_MOESM5_ESM.xlsx-Gene-Sets-Unnamed_97
Caption: (Weighted), and Metric for ranking genes (t Test). Values represent the False Discovery Rate (-log**2**)  Supplementary Data 2
Genes (58): ITGBL1, FRK, TGFBI, PELI1, MAMDC2, GPNMB, BRAP, CCN4, GPRC5A, OLIG2, ANGPTL4, METTL1, SYNPO2, CENPF, DHCR7, INSIG1, UTRN, ITGA10, IGF1, PPIF, FAM162A, ARL6IP1, JAG1, HCK, ASGR1, KDM4D, PTGS2, PIGW, PGBD1, OCRL, CCDC34, TUBA8, HRAS, RYK, SOX9, CAMK1D, GEM, FCMR, COX20, BPNT1, BIRC5, NEFH, TAGLN, EYA4, PRKACA, ADGRD1, RUNX3, CISD1, SELL, HS3ST1, HEY1, VOPP1, CSF1, CDC6, CDH22, CIT, NFKBIE, PIK3R3

Column: 41467_2018_7987_MOESM5_ESM.xlsx-Gene-Sets-Unnamed_98
Caption: (Weighted), and Metric for ranking genes (t Test). Values represent the False Discovery Rate (-log**2**)  Supplementary Data 2
Genes (61): ALDH1A3, APPL2, NOXRED1, RAB23, NFRKB, CEBPZ, FAM53B, PHF19, ABRAXAS1, CAPN6, CCND1, COL1A1, AGT, HCLS1, DHRS7, SACK1D, PRKACB, VPS13C, LRRK2, KMO, NEK9, ARMC1, SPIDR, TEC, PKIA, HLA-DPA1, PI3, BRCA1, NCAPD2, GRM4, IGSF6, PAIP2B, SAMHD1, ENO3, ITGA11, DLGAP5, ALOX5, TNNT2, IL1R1, ANOS1, PARVA, IREB2, CDC7, SAMD4A, CENPH, HSPA8, MCAM, JUN, BRI3, IGFBP5, IER3, CKAP2, GLIPR1, CCN5, BLM, CCL20, WFDC3, CXXC5, TUBB, SESN3, PRKG1

Column: 41467_2018_7987_MOESM5_ESM.xlsx-Gene-Sets-Unnamed_99
Caption: (Weighted), and Metric for ranking genes (t Test). Values represent the False Discovery Rate (-log**2**)  Supplementary Data 2
Genes (60): TEX19, FAM8A1, CCN5, PDE4B, NFATC1, PRKCG, ACSL6, MET, BRCA2, FNTA, JUNB, RASSF6, HSPB8, CENPI, MANF, PLAU, SHMT2, LTBP1, BST2, SAC3D1, BLMH, DNAJC14, ENTREP2, PLA2G2A, CSN2, WASL, CCL26, IRS4, EFEMP1, WNT3A, CIT, EYA2, LIMD2, KANK2, SEMA3C, PRKACG, LMOD1, CEBPZ, FANCI, ITGA2, ELF3, SAMSN1, CSRP3, DKK3, CKS1B, NSL1, PASK, RXFP1, IL11, INHBA, TOP1, GNAI2, SELE, IL18RAP, CDCA2, TUBG1, NOCT, ACAD11, IL10RA, MDGA1

Column: 41467_2018_7987_MOESM5_ESM.xlsx-Gene-Sets-Unnamed_100
Caption: (Weighted), and Metric for ranking genes (t Test). Values represent the False Discovery Rate (-log**2**)  Supplementary Data 2
Genes (56): MXD4, MFAP4, BMAL2, PIM1, MT2A, MEIOB, H2BC9, ITIH5, CENPK, GNS, CKS2, DLK1, PLD1, IGFBP5, FBN1, CDK17, ITGB5, P4HA2, HHEX, PHF19, RNF19B, CPN1, UBE2A, FCGBP, SELL, CEBPZ, IRX5, NMNAT2, SELP, KCNJ9, NNT, BPGM, CTNNA1, IL17RB, GUCY1A2, CDCA5, BRIP1, NR1I4, FAM3C, SLC22A3, LY6S, CCL28, DOK4, PLA2G5, OLFML3, CALD1, CACUL1, OR13A1, CDCA3, RCAN1, IL13RA2, PRKCA, KCNE4, HSPA1L, TNFAIP6, INF2
